Paper: PMC6034995
Gene lists read by software from the paper's tables and supplementary files (Rummagene). Names were converted to human gene symbols, whatever the organism studied; row order is not kept.

Column: nihms922117.nxml--Protein_alteration
Caption: CHD7 genetic testing, were found to have pathogenic variants in CHD7 [GenBank: NM_017780] by WES(**Table 2**)  Probands, CHARGE major diagnostic features, gene variants, and pathogenicity evidenceCHD7REREKMT2DKDM6AEP300PUF60
Genes (6): CHD7 EP300 KDM6A KMT2D PUF60 RERE
